Paper: PMC5037673
Gene lists read by software from the paper's tables and supplementary files (Rummagene). Names were converted to human gene symbols, whatever the organism studied; row order is not kept.

Column: ijms-17-01393.nxml--Gene
Caption: 95 °C followed by 1-min incubation at 60 °C. Primer sequences are shown in **Table 2**  Analyzed genes and primer sequences used in qRT-PCRCYP1A1ReverseCYP1B1ALDH3A1COX2AKR1C2NQO1POR
Genes (7): AKR1C2, ALDH3A1, CYP1A1, CYP1B1, MT-CO2, NQO1, POR
